Paper: PMC9135579
Gene lists read by software from the paper's tables and supplementary files (Rummagene). Names were converted to human gene symbols, whatever the organism studied; row order is not kept.

Column: IJG2022-8594658.nxml--Gene_symbol
Caption: with a value < 0.1 on univariate analysis were included in the multivariable model (**Table 3**)  Univariate and multivariate analyses of the overall survival in TCGA datasetADMAgeBHLHE40BIRC5C11orf86C1QL1CCDC85ACCNA2CCND3CNKSR3DGAT2DKK1DKK3ETV1FAM160A1FAM81AHECAHMGA2HNRNPA2B1HOXC8ISOC1KDM7ALPCAT1NECTIN1PAMPEA15PPIHPPP1R3BPRMT3PTPRERASGEF1BSERPINE1SexSLC12A2SNAP25StageStatusSTC2TGFBITMEM132BWSB1ZWILCH
Genes (10): ADM, EGLN3, LOXL2, MT1X, NDRG1, PFKFB4, PGK1, SERPINE1, SLC2A3, STC2

Column: IJG2022-8594658.nxml--Ensembl_gene_ID
Genes (9): EGLN3, LOXL2, MT1X, NDRG1, PFKFB4, PGK1, SERPINE1, SLC2A3, STC2

Column: IJG2022-8594658.nxml--Row_names
Genes (38): ADM, BHLHE40, BIRC5, C11orf86, C1QL1, CCDC85A, CCNA2, CCND3, CNKSR3, DGAT2, DKK1, DKK3, ETV1, FAM81A, FHIP1A, HECA, HMGA2, HNRNPA2B1, HOXC8, ISOC1, KDM7A, LPCAT1, NECTIN1, PAM, PEA15, PPIH, PPP1R3B, PRMT3, PTPRE, RASGEF1B, SERPINE1, SLC12A2, SNAP25, STC2, TGFBI, TMEM132B, WSB1, ZWILCH
